Gene lists read by software from the paper's tables and supplementary files (Rummagene). Names were converted to human gene symbols, whatever the organism studied; row order is not kept.

Genes (65): AHCY, AHCYL1, ALS2CL, APEX1, ATP6V1A, CAMTA1, CCNA2, CCNB1, CCT3, CCT5, CDC25B, CDK5R1, CELF4, CHD1L, CLSTN3, COPB1, DCLK1, DDX1, DDX49, DLG4, DOCK4, DUSP16, E2F1, EIF2S1, ELAVL4, ENO1, EPS15, EXOSC10, EZH1, FOXP1, FYN, GPS2, HMGB2, HSPA5, KIF22, KIFC1, KMT2A, KMT2E, MAP2K4, MARCKS, MARK2, MRPL3, NCAM1, NCOA7, NDUFV1, NPM1, NTRK1, NXPH1, PKIB, PTN, PXK, RAB2A, RAD23A, RAPGEF6, RBMS3, RPS13, RUVBL1, SCN3B, SUGP1, TMED2, TP53, TRIM28, TSHZ2, VAMP2, YWHAE
Column: 1471-2407-7-89.nxml--Symbol
Caption: effects model (Additional File 1). Using a random effects model and a threshold of **2**  List of differentially expressed genesNDUFV1TP53AHCYNPM1CHD1LCCNB1HSPA5SF4CCNA2RPS13E2F1FLJ11806RUVBL1CCT5CCT3DDX49EIF2S1KIFC1FLJ13910APEX1COPBCDC25BTMED2AHCYL1RAD23AHMGB2TRIM28ENO1MRPL3MARK2DDX1KIF22MLLYWHAEDUSP16EZH1NCAM1MAP2K4ELAVL4RBMS3PXKPMSCL2NTRK1DOCK4AB051522RAB2FOXP1GPS2MLL5DLG4VAMP2NXPH1ATP6V1AZNF218FLJ13110CDK5R1NCOA7FLJ11730MARCKSCLSTN3CAMTA1SCN3BPTNEPS15BRUNOL4DCAMKL1ALS2CLLOC284244RAPGEF6PKIBLOC116236FYN

Paper: PMC1904223
